Paper: PMC11157115
Gene lists read by software from the paper's tables and supplementary files (Rummagene). Names were converted to human gene symbols, whatever the organism studied; row order is not kept.

Column: fmolb-11-1402354.nxml-TABLE_1-Common_SDE_genes
Genes (33): STING1, NME2, PPP2R2A, EFNA1, PSME3, NTN1, RHOG, GNB5, NME1, SEMA7A, PRIM1, CREB3, RALB, EPHB2, PYCARD, UPRT, LIMK1, MAPK8, TRAF2, STAT2, VEGFB, POLR2J3, EPHA2, U2AF1L4, POLR1B, CFL2, MAPK9, GNB1, MAPK14, ITGA5, POLR2K, CTPS1, TBK1

Column: Table1.xlsx-Supplementary_Table_S4-Supplementary_Table_S4_Clustergram_of_all_three_GO_terms_with_the_top_ten_significant_terms_in_which_the_common_SDE_genes_are_predicted_to_participate; Table1.xlsx-Supplementary_Table_S4-Unnamed_8
Genes (371): GNB5, EXOC1, VEGFB, PHKB, CNOT10, PRELID3A, CTSC, GLG1, LARP6, ZNF205, PLG, HDAC7, WFS1, NDUFB4, LIX1L, PRIM1, PHF1, PPP1R26, TSC22D4, RHOG, CDK12, APBB1, NUSAP1, PPP1R15A, ANO10, CCNDBP1, SNRNP40, TCF25, ATXN7L3, ITGA5, SIRT3, VAMP3, SH3GLB1, HNRNPH2, RAI14, PNKD, ALS2, ZNF347, MRPL27, PYCR1, UPRT, NGEF, TMEM237, ORC2, CNOT9, TRIM65, GRPEL1, TMX1, NME1, KIF3A, THOC6, ANKRD1, PRTFDC1, TP53INP1, HJURP, H2AC6, FAM120A, UBE2G2, APOO, CHCHD4, ATP5ME, SAYSD1, OTUD5, GJB2, STING1, RALB, AKR1C2, ALMS1, CTPS1, MMGT1, GNG5, NTN1, OXA1L, ZBTB21, C2CD2, BABAM1, TSR2, BLVRA, FBXO38, IWS1, UBE2B, MEMO1, PSD3, URGCP, C1D, ITPKC, PEX2, ACTR6, RB1, MUL1, POLR2J3, POLR1B, KCNJ8, ATXN7, TCEAL1, FCHO2, ISYNA1, STAT2, STRN3, BPTF, NAA20, NELFB, PGAP6, DENND6A, WDFY1, TRAF2, AARS2, UBE2D1, LIMK1, KLF13, POMT1, ACER3, TXNL4B, PHACTR2, TRMT44, SNX30, PYM1, ASNS, GLA, COPS3, TARBP1, PDSS2, DNAJC19, ANAPC11, POLG2, PPP1R10, KCNS2, GCSH, BCL2L1, ACTBL2, EXOC6B, ADIRF, STARD3, CTR9, RFX5, TTF2, PPP5C, CREM, BCL2L2, CARNMT1, KLF6, FAM117A, SLC25A37, HMGCS1, METTL16, MBNL2, PHF20L1, ZNF225, HEXIM1, SERPINE2, BORA, GTPBP3, ZRSR2, ZNF48, PPP2R2A, URB2, NUF2, VGLL4, ALKBH5, EPB41L5, HYCC1, KRT81, STEAP1, ZNF436, KRTCAP2, RGP1, RGL1, PERM1, CTCF, PCM1, GGA2, OGA, TDRD3, MIF, MAPK8, TBC1D9B, RPL9, LACC1, FBXL20, EXOC7, CTBS, LIN54, C12orf57, HCFC2, ZNF565, PGAM2, AURKB, NOTCH4, TRIM47, ZC3HAV1, DCP1A, GSTCD, MRTFA, LARP1, HMGXB3, DYNLT1, VPS72, PCNT, PPARD, P3H1, PAXBP1, SGO2, STARD4, NME2, ARIH1, CPEB2, PARP10, SMARCA2, MAPK14, ZNF141, CUL4B, TBK1, PPAN, DCAF11, H2AC21, CFL2, ATF7IP, HDAC3, USF1, PYGO2, CREB3, C1orf116, EPHB2, PTPN2, DYRK3, PSME3, RBM19, BRAT1, NOP2, IRX3, RNMT, U2AF1L4, ZNHIT6, SPATS2, GALT, CORT, CDS2, REPS2, ASIC3, NDUFAF8, ZBTB7B, LIG1, EPN2, ARHGAP11A, CHRAC1, ISY1, CPSF7, ENO2, KATNB1, NRSN2, PYCARD, GARIN5A, LAMTOR1, INPP1, TCF20, ZNF772, HSD17B6, EPHA2, GNL1, TMEM141, ANXA13, ASF1B, ACTR1B, TTLL13, PSMB8, HSPE1, TANGO2, TM9SF1, ZKSCAN1, F11R, RTKN, QTRT2, NAXE, SLC30A1, MAPK9, MAST2, ADAM8, GSDME, OSBPL11, RBMXL1, FAF1, GEMIN5, CCHCR1, UBA1, FKBP8, SH3KBP1, ZC3H8, BCKDHA, LDLRAP1, RSPH4A, XRCC1, CTDSPL, POLR2K, GANAB, GPKOW, GNA15, UPF1, WIPF1, ARMC1, SIVA1, ETV5, SRGAP2C, AK3, RBX1, WWC2, ZNF792, PCSK1, DDX49, YTHDC2, APP, WRAP73, PSMD5, KLHL21, TAF1A, GPAT3, GNRH1, SNX27, MRPL41, ZDHHC16, HFE, CEP164, MAGI1, ACAP2, ZYG11B, TCEA2, TP53BP2, MIGA1, GNA11, CHML, EFNA1, PTPN1, ARHGAP22, PIDD1, PGCKA1, DYNLRB1, GTF3C4, RAB24, FAM114A1, MLLT10, MTHFS, SBF1, MINDY2, WSB1, ZRANB3, SF1, NXF1, INCA1, REXO2, AMOTL2, MCRIP1, MDC1, SSBP4, ABCB10, GNB1, KDM1A, MYO6, ZNF841, SLC35A2, CA5B, TOE1, OSM, NDE1, MICAL2, DRG2, SLC9A6, SACK1G, ZNF561, FKBP5, ARMC10, ABHD10, RNF115

Column: Table1.xlsx-Supplementary_Table_S4-Unnamed_2
Genes (120): ZC3H8, ADIRF, MIF, TP53BP2, ATXN7, MRTFA, CORT, NAXE, SNX27, HDAC7, POLR1B, RB1, HJURP, PIDD1, VPS72, CREB3, CCNDBP1, TAF1A, TCEAL1, ATF7IP, PHF1, GTF3C4, PEX2, C1D, ATXN7L3, HMGCS1, BABAM1, MYO6, TTF2, AURKB, MLLT10, GPKOW, DCAF11, RBM19, APBB1, MINDY2, ZNF436, CDK12, POLR2K, UPF1, DRG2, COPS3, NXF1, ALKBH5, MAGI1, LIMK1, MAPK14, ANXA13, USF1, HCFC2, PPP1R26, LIN54, LARP1, TCF20, STRN3, IWS1, SMARCA2, MDC1, PGCKA1, CEP164, FKBP5, PRIM1, UBE2B, ETV5, PTPN2, PYM1, ISY1, KDM1A, LIG1, GEMIN5, U2AF1L4, PPP1R10, THOC6, HNRNPH2, NOTCH4, ARIH1, ASF1B, NELFB, TOE1, SGO2, CPSF7, PSMB8, DDX49, ZBTB7B, SIVA1, ANKRD1, EPN2, PPP2R2A, MAPK9, CHML, RNMT, RAI14, PPP5C, PARP10, POLR2J3, CTCF, ORC2, MUL1, NDUFB4, BPTF, PPARD, PSMD5, ITPKC, SNRNP40, ANAPC11, MAPK8, RBX1, TP53INP1, RSPH4A, UBE2D1, CTR9, PYGO2, SF1, STAT2, PSME3, HEXIM1, TCEA2, XRCC1, CUL4B, HDAC3

Column: Table1.xlsx-Supplementary_Table_S4-Unnamed_3
Genes (158): USF1, GTF3C4, NXF1, MRPL27, ZNF436, UPF1, LIN54, REXO2, MINDY2, NELFB, LARP1, CPSF7, PLG, P3H1, PPP5C, RPL9, HDAC7, CORT, ZBTB7B, HDAC3, ITPKC, GCSH, CHCHD4, HEXIM1, MYO6, MRTFA, PYCR1, PTPN2, PSMB8, CTCF, ADIRF, STAT2, ATXN7L3, PGCKA1, CTR9, TOE1, THOC6, CHRAC1, ANKRD1, SGO2, RBX1, SNX27, MAPK9, RNMT, NAXE, POLR2K, PRELID3A, PARP10, SIRT3, GLA, ANXA13, TAF1A, HMGCS1, CEP164, ATF7IP, PSME3, RBM19, APP, RB1, MRPL41, URB2, PPP2R2A, HCFC2, COPS3, POLR2J3, LIG1, PPAN, SF1, ASF1B, TTF2, TCF20, MLLT10, EPN2, CREB3, BCKDHA, MAPK14, H2AC21, HNRNPH2, PHF1, AURKB, SMARCA2, ZRANB3, VEGFB, C1D, TP53INP1, HJURP, XRCC1, DDX49, ABHD10, PYM1, GRPEL1, DCAF11, PPP1R10, PIDD1, CFL2, GPKOW, TCEAL1, BABAM1, ALKBH5, MTHFS, NDUFB4, CCNDBP1, MAGI1, VPS72, NOP2, ISY1, PPARD, PEX2, APBB1, PYGO2, IWS1, TP53BP2, MDC1, PYCARD, CHML, UBE2D1, STRN3, KDM1A, PCSK1, TMX1, NOTCH4, CDK12, TCEA2, BPTF, MUL1, ATXN7, NUSAP1, PRIM1, LIMK1, CUL4B, PPP1R26, AK3, POLR1B, SIVA1, SNRNP40, PSMD5, ETV5, ORC2, UBE2B, CA5B, POLG2, MIF, BCL2L1, GANAB, MAPK8, HSPE1, ZC3H8, RAI14, ANAPC11, DRG2, FKBP5, CTSC, RSPH4A, H2AC6, GEMIN5, PDSS2, U2AF1L4, ARIH1

Column: Table1.xlsx-Supplementary_Table_S4-Unnamed_4
Genes (156): MDC1, MAPK14, CDK12, PPAN, MAGI1, PCSK1, PPP1R10, PSME3, POLR2J3, ALKBH5, GANAB, PLG, CREB3, RNMT, PSMB8, TCF20, HCFC2, GCSH, AK3, SNX27, ANAPC11, BPTF, PPARD, TMX1, PDSS2, POLR2K, PSMD5, HJURP, FKBP5, VPS72, UBE2B, DRG2, CEP164, POLR1B, PGCKA1, DDX49, DCAF11, CTCF, RBM19, MYO6, PARP10, CCNDBP1, PPP5C, SNRNP40, HMGCS1, APBB1, SF1, H2AC6, HNRNPH2, ZC3H8, PPP1R26, GTF3C4, UPF1, MRPL41, MTHFS, APP, PYCR1, EPN2, STAT2, SGO2, TCEAL1, CFL2, PRIM1, PYGO2, CPSF7, SMARCA2, XRCC1, ITPKC, MRTFA, TTF2, ASF1B, LIN54, MUL1, LARP1, AURKB, ATXN7, GEMIN5, USF1, CA5B, ANKRD1, CORT, NOP2, CUL4B, ZNF436, VEGFB, TP53INP1, P3H1, ANXA13, NOTCH4, TP53BP2, CHRAC1, COPS3, HEXIM1, BCL2L1, RSPH4A, ETV5, PIDD1, ISY1, GRPEL1, MINDY2, PYM1, ARIH1, GLA, CTR9, ATF7IP, HDAC3, TOE1, POLG2, ADIRF, MIF, BCKDHA, ZBTB7B, PYCARD, ZRANB3, REXO2, TAF1A, PHF1, PEX2, U2AF1L4, STRN3, PPP2R2A, ABHD10, MAPK8, SIVA1, URB2, THOC6, SIRT3, HDAC7, KDM1A, IWS1, RPL9, ATXN7L3, RAI14, C1D, MAPK9, TCEA2, CHML, ORC2, NUSAP1, PTPN2, BABAM1, H2AC21, NDUFB4, RB1, RBX1, MLLT10, HSPE1, UBE2D1, NELFB, NAXE, GPKOW, LIG1, MRPL27, LIMK1, NXF1, CTSC

Column: Table1.xlsx-Supplementary_Table_S4-Unnamed_5
Genes (153): MINDY2, CDK12, NELFB, PTPN2, PPP5C, ABHD10, P3H1, HNRNPH2, PHF1, MAGI1, LIMK1, ASF1B, APP, SNX27, DDX49, BPTF, TCEAL1, CEP164, RAI14, FKBP5, RB1, PPP1R10, PPP1R26, MRPL27, NOP2, PGCKA1, TP53BP2, HCFC2, MDC1, SGO2, ITPKC, TAF1A, PPARD, SIRT3, GTF3C4, NXF1, HJURP, GANAB, VPS72, CHML, CUL4B, TCF20, PYCARD, TOE1, USF1, RBX1, STAT2, SIVA1, DCAF11, MAPK9, EPN2, DRG2, POLR1B, RPL9, PSMB8, NUSAP1, XRCC1, TTF2, CCNDBP1, THOC6, ANXA13, GRPEL1, H2AC6, NDUFB4, PDSS2, MYO6, MUL1, PSME3, BCL2L1, LARP1, RBM19, ORC2, ISY1, CPSF7, ZC3H8, LIG1, MTHFS, POLG2, CREB3, COPS3, UBE2D1, ATF7IP, CHRAC1, PEX2, TMX1, ATXN7, TP53INP1, MRTFA, MRPL41, ZBTB7B, HMGCS1, MAPK14, CFL2, LIN54, PPAN, HSPE1, APBB1, UBE2B, KDM1A, REXO2, BCKDHA, SMARCA2, UPF1, IWS1, STRN3, HDAC3, NAXE, RNMT, SF1, ZRANB3, PYM1, BABAM1, MAPK8, ETV5, CTSC, C1D, GCSH, PPP2R2A, NOTCH4, GLA, ANKRD1, PYCR1, CTCF, PRIM1, PYGO2, ADIRF, URB2, MLLT10, HEXIM1, CORT, ARIH1, AURKB, CTR9, POLR2K, ZNF436, RSPH4A, CA5B, ALKBH5, GEMIN5, ANAPC11, PSMD5, GPKOW, POLR2J3, TCEA2, AK3, HDAC7, U2AF1L4, ATXN7L3, PIDD1, SNRNP40, MIF, PARP10, H2AC21

Column: Table1.xlsx-Supplementary_Table_S4-Unnamed_6
Genes (365): CREM, GRPEL1, HCFC2, CTPS1, HEXIM1, NRSN2, SRGAP2C, TSC22D4, BCKDHA, ENO2, GLA, SLC35A2, CREB3, LIMK1, ABCB10, SNRNP40, ASIC3, PRELID3A, NOTCH4, PRIM1, PYCARD, MINDY2, LAMTOR1, EPB41L5, ZNF205, PHF20L1, ITGA5, RAB24, H2AC6, SACK1G, CCHCR1, INPP1, BPTF, RALB, TCF20, ASNS, PEX2, PPP2R2A, CFL2, PLG, PCSK1, SIRT3, GNA15, HSPE1, NAA20, ZNF436, WDFY1, CDS2, CUL4B, KDM1A, ZNF792, EXOC7, GARIN5A, RTKN, TRMT44, EXOC6B, SMARCA2, UBE2B, NOP2, LARP6, PCNT, PPP1R26, PHACTR2, URB2, SPATS2, IRX3, NME1, VAMP3, RB1, GNB1, ISYNA1, CNOT10, URGCP, ANKRD1, CA5B, GPKOW, WFS1, DRG2, GANAB, HMGXB3, RSPH4A, AK3, PSMB8, EPN2, PIDD1, GTF3C4, ZNF225, ORC2, MBNL2, H2AC21, HMGCS1, POMT1, NXF1, MAPK8, ZKSCAN1, ARMC10, ALMS1, FCHO2, PTPN1, ANXA13, YTHDC2, ZBTB7B, DDX49, PCM1, FKBP8, ZDHHC16, KCNJ8, SBF1, AARS2, MUL1, DYNLT1, TDRD3, PYM1, GNB5, GNL1, RGL1, VEGFB, KRT81, STARD3, STING1, CTDSPL, ZNF141, TMEM141, C1D, MAPK14, CHCHD4, TXNL4B, SSBP4, UBA1, XRCC1, CCNDBP1, F11R, LIN54, HSD17B6, BCL2L2, ZC3H8, KLHL21, TARBP1, WSB1, ARMC1, ACTR6, GCSH, TMX1, GNA11, PSME3, OXA1L, METTL16, RFX5, NDUFAF8, POLR2K, ACAP2, ZC3HAV1, PNKD, ACTBL2, CDK12, ISY1, GNG5, ARIH1, NAXE, TSR2, CTCF, OGA, HNRNPH2, PYGO2, CHRAC1, BRAT1, CPSF7, RHOG, CARNMT1, RBMXL1, PGCKA1, PSD3, MYO6, DYRK3, IWS1, C12orf57, PARP10, ACER3, RNMT, KLF6, PPAN, POLR1B, WIPF1, GSTCD, STAT2, PYCR1, MEMO1, TAF1A, CEP164, TRIM47, SLC30A1, KRTCAP2, MIGA1, DENND6A, TOE1, GLG1, MICAL2, SF1, CPEB2, KIF3A, TCF25, CNOT9, REPS2, ZNF841, ASF1B, ADIRF, KLF13, MRPL27, ABHD10, AMOTL2, TP53BP2, SLC25A37, MAST2, GALT, ATXN7, ADAM8, FAM114A1, NTN1, MIF, EXOC1, PSMD5, ANAPC11, AURKB, PHF1, STARD4, PPARD, MLLT10, SERPINE2, COPS3, STRN3, APBB1, UBE2D1, PAXBP1, STEAP1, FKBP5, FBXL20, MAPK9, ARHGAP11A, PPP5C, SNX27, PERM1, BORA, ZRANB3, PPP1R15A, HFE, GJB2, NGEF, LACC1, UPRT, MMGT1, TTF2, DNAJC19, CTBS, MAGI1, TCEA2, INCA1, THOC6, ZNF347, BABAM1, GNRH1, FBXO38, ATP5ME, NUSAP1, PPP1R10, PHKB, SH3KBP1, ATF7IP, PDSS2, MRTFA, FAM120A, GTPBP3, ZNF48, ETV5, SAYSD1, VPS72, TMEM237, KATNB1, SIVA1, ZNF772, OTUD5, ZNHIT6, AKR1C2, U2AF1L4, CHML, PTPN2, ALS2, MTHFS, ZYG11B, PRTFDC1, TTLL13, BLVRA, MCRIP1, HYCC1, SLC9A6, RNF115, ARHGAP22, HJURP, PGAP6, POLG2, POLR2J3, ACTR1B, CTR9, LARP1, FAF1, TP53INP1, VGLL4, LDLRAP1, DCP1A, NUF2, ALKBH5, REXO2, TANGO2, SGO2, ZRSR2, MRPL41, DYNLRB1, LIX1L, PGAM2, MDC1, RGP1, RAI14, WRAP73, GSDME, ZBTB21, ATXN7L3, GPAT3, GGA2, HDAC7, LIG1, RPL9, DCAF11, HDAC3, TCEAL1, GEMIN5, NDUFB4, SNX30, ZNF565, NELFB, BCL2L1, P3H1, ITPKC, QTRT2, TBK1, NDE1, TM9SF1, CORT, C2CD2, UPF1, WWC2, TRAF2, EPHB2, C1orf116, UBE2G2, FAM117A, CTSC, APP, SH3GLB1, RBM19, USF1, KCNS2, OSBPL11, RBX1, ZNF561, NME2, APOO

Column: Table1.xlsx-Supplementary_Table_S4-Unnamed_7
Genes (133): NELFB, MAPK14, ORC2, PEX2, NDUFB4, HJURP, PPAN, ZC3H8, COPS3, REXO2, TCEAL1, ZRANB3, CREB3, XRCC1, UPF1, PSMD5, PYM1, HNRNPH2, AURKB, NUSAP1, DCAF11, PSME3, APBB1, MAPK8, EPN2, ATXN7, SIVA1, GEMIN5, CDK12, ANKRD1, RPL9, SMARCA2, DDX49, POLR2J3, ETV5, UBE2D1, ANXA13, LIMK1, SGO2, BPTF, SNRNP40, RAI14, TOE1, NXF1, NAXE, PRIM1, TTF2, RSPH4A, TP53BP2, SNX27, STAT2, LIG1, DRG2, NOTCH4, ASF1B, HMGCS1, CTCF, PHF1, CCNDBP1, RBX1, ALKBH5, MAPK9, HDAC3, TCF20, H2AC21, MRTFA, H2AC6, SF1, KDM1A, U2AF1L4, MUL1, ARIH1, MYO6, CTR9, STRN3, TP53INP1, CPSF7, RNMT, PPP1R26, TAF1A, CEP164, ADIRF, ZNF436, MLLT10, PPP1R10, PIDD1, FKBP5, POLR2K, MINDY2, ANAPC11, MDC1, TCEA2, PYGO2, CHML, USF1, ITPKC, ZBTB7B, VPS72, THOC6, CORT, PSMB8, UBE2B, ATF7IP, POLR1B, PTPN2, HEXIM1, HDAC7, TMX1, GPKOW, HCFC2, CHRAC1, MAGI1, LIN54, BABAM1, PPP5C, PARP10, RBM19, CFL2, PPARD, PYCARD, NOP2, PGCKA1, ATXN7L3, MIF, GTF3C4, LARP1, PPP2R2A, RB1, CUL4B, IWS1, ISY1, C1D, URB2

Column: Table1.xlsx-Supplementary_Table_S4-Unnamed_9
Genes (308): NAA20, CARNMT1, ASF1B, NRSN2, GNRH1, CA5B, PHACTR2, CTCF, PEX2, FAM120A, CDS2, AARS2, ZNF141, NELFB, HCFC2, RAB24, FKBP5, RPL9, MRTFA, ADIRF, NUSAP1, HMGCS1, APOO, ABHD10, HSD17B6, MAPK8, HDAC7, TXNL4B, PDSS2, PGAM2, WFS1, PHF1, STAT2, ISY1, MEMO1, MAPK9, PPP2R2A, QTRT2, C2CD2, DNAJC19, APBB1, GARIN5A, PPP1R10, IRX3, PIDD1, UBE2B, LIG1, ARHGAP22, EPN2, HSPE1, SNRNP40, UBE2G2, LARP6, MRPL41, PSMB8, RNMT, RGP1, BPTF, NXF1, UPRT, ZRSR2, GPAT3, ABCB10, CNOT10, GTPBP3, GNB5, TOE1, ARMC1, SERPINE2, KDM1A, PRIM1, MCRIP1, RBMXL1, AK3, HEXIM1, GEMIN5, SH3GLB1, ZNF436, APP, PSMD5, SH3KBP1, CORT, URB2, PPAN, HDAC3, ORC2, SSBP4, ZDHHC16, P3H1, SNX30, BABAM1, CFL2, GTF3C4, TAF1A, GLG1, LARP1, ITPKC, KLF6, CPSF7, TCEAL1, METTL16, VPS72, ZNF792, HMGXB3, THOC6, PCSK1, GNA11, RSPH4A, STRN3, ATXN7, OSBPL11, BCL2L2, TP53BP2, GNB1, CCNDBP1, SLC35A2, ZBTB21, SF1, CDK12, SGO2, TANGO2, GRPEL1, RBM19, BRAT1, AMOTL2, PYGO2, PCM1, FBXO38, TTF2, PTPN1, PARP10, XRCC1, POLR2J3, PPP1R26, PYCR1, STARD4, ZNF347, COPS3, SBF1, GPKOW, BCL2L1, MAGI1, NDUFAF8, SNX27, NDUFB4, ZC3H8, NOP2, ATP5ME, PYCARD, PPP5C, KLF13, ALS2, ANAPC11, EPB41L5, KATNB1, ZNF772, TRIM47, URGCP, ZRANB3, NME1, BCKDHA, RB1, SLC9A6, PLG, PAXBP1, TCEA2, GNG5, MUL1, ACTR6, ITGA5, GJB2, ETV5, GGA2, ZNF561, YTHDC2, IWS1, CEP164, ATXN7L3, GNL1, TARBP1, INCA1, KCNJ8, ZC3HAV1, C1D, MMGT1, ARMC10, KRTCAP2, HJURP, ANXA13, PTPN2, POLR2K, RHOG, PERM1, LACC1, CPEB2, MAPK14, PGCKA1, STARD3, SACK1G, ACAP2, TCF25, UBE2D1, TM9SF1, POLG2, UBA1, MRPL27, CNOT9, UPF1, PRELID3A, ANKRD1, VEGFB, DYNLT1, PGAP6, CREM, SAYSD1, MIGA1, ADAM8, TMX1, PYM1, ZBTB7B, ZNF565, H2AC6, NME2, NAXE, STEAP1, U2AF1L4, PPP1R15A, ARIH1, CHRAC1, DRG2, RFX5, FAF1, CTBS, STING1, GANAB, GALT, ZNF841, CTDSPL, DYRK3, TSC22D4, CCHCR1, MBNL2, HFE, MDC1, NOTCH4, REXO2, OXA1L, DDX49, SLC25A37, CTR9, GLA, CTSC, VGLL4, TRAF2, HNRNPH2, POLR1B, LAMTOR1, H2AC21, MIF, PNKD, MINDY2, WIPF1, TSR2, WDFY1, PSME3, ZNF48, CUL4B, SIVA1, RALB, GCSH, SMARCA2, DCP1A, MYO6, ZNF205, ZKSCAN1, TDRD3, FCHO2, ACER3, ATF7IP, CHML, TBK1, TP53INP1, MLLT10, OGA, ZNF225, DENND6A, TCF20, RBX1, SLC30A1, CHCHD4, LIN54, ALMS1, PPARD, FKBP8, POMT1, AURKB, RAI14, ALKBH5, LDLRAP1, NUF2, LIMK1, SIRT3, VAMP3, MTHFS, USF1, PHF20L1, CREB3, DCAF11

Column: Table1.xlsx-Supplementary_Table_S4-Unnamed_10
Genes (141): GEMIN5, RB1, MAGI1, URB2, ANAPC11, LIN54, ZBTB7B, PGCKA1, BPTF, TTF2, PYM1, GPKOW, RSPH4A, AURKB, MRTFA, STRN3, FAF1, RAI14, MAPK9, ORC2, RBX1, MAPK8, MDC1, TCEAL1, APBB1, PPP5C, ITPKC, POLR1B, PPP1R26, PEX2, USF1, MYO6, PHF1, CUL4B, CHRAC1, TAF1A, TOE1, ANKRD1, PTPN2, ZRANB3, THOC6, KDM1A, ATXN7L3, CTCF, ATF7IP, GTF3C4, VPS72, NAXE, ETV5, MIF, H2AC6, CCNDBP1, CFL2, COPS3, ZNF436, ANXA13, TP53BP2, DDX49, NXF1, TP53INP1, PARP10, PSMD5, PPARD, CPSF7, ATXN7, CDK12, C1D, PRIM1, SNRNP40, TXNL4B, NELFB, H2AC21, CHML, UBE2B, CTR9, REXO2, MINDY2, LIG1, RNMT, PIDD1, RBM19, ZC3H8, ASF1B, STAT2, SLC30A1, PPP2R2A, NUSAP1, HDAC7, POLR2J3, PPAN, UBE2D1, U2AF1L4, ISY1, PYGO2, BABAM1, FKBP5, ZRSR2, PYCARD, EPN2, NOTCH4, DCAF11, SNX27, LIMK1, ADIRF, PSME3, PPP1R10, TCF20, HNRNPH2, CREB3, NDUFB4, HDAC3, ALKBH5, HCFC2, PSMB8, SF1, HEXIM1, CEP164, PCM1, HJURP, ARIH1, SGO2, APP, HMGCS1, POLR2K, LARP1, BCL2L1, RPL9, MUL1, IWS1, TCEA2, MAPK14, XRCC1, NOP2, SIVA1, MLLT10, SMARCA2, CORT, TDRD3, UPF1, TMX1, DRG2

Column: Table1.xlsx-Supplementary_Table_S4-Unnamed_11
Genes (215): PNKD, CTR9, GTF3C4, H2AC21, ATF7IP, SLC35A2, CNOT9, STRN3, PYGO2, ANXA13, RBMXL1, MLLT10, ZNF141, POLR1B, MRTFA, ZNF841, MYO6, BPTF, PSME3, FAF1, DRG2, USF1, SNRNP40, CUL4B, URGCP, ZBTB21, TTF2, TCEA2, ZNF347, UBE2B, ETV5, NXF1, AURKB, VPS72, CPEB2, SLC30A1, PPP1R10, CCNDBP1, PEX2, NME2, TCF20, MDC1, LIN54, DCAF11, LIMK1, SACK1G, POLR2J3, PTPN2, PPAN, MINDY2, APBB1, PGCKA1, CTDSPL, ZNF436, TP53INP1, VGLL4, PIDD1, TRIM47, IWS1, HDAC3, MAPK14, ANKRD1, RFX5, REXO2, HDAC7, MBNL2, DDX49, PAXBP1, C1D, TARBP1, SNX27, PHF20L1, NOP2, ZNF565, ATXN7, CEP164, XRCC1, ZNF225, GRPEL1, RBX1, KLF6, POLR2K, ARIH1, TDRD3, ZKSCAN1, ALMS1, ADIRF, TCEAL1, TP53BP2, PPP2R2A, COPS3, ACTR6, TMX1, EPB41L5, EPN2, STAT2, DCP1A, RSPH4A, TXNL4B, PGAM2, ISY1, GNL1, WDFY1, CHRAC1, PSMD5, PYM1, MAPK8, ARHGAP22, TOE1, U2AF1L4, PERM1, MAPK9, RAI14, TCF25, PPP5C, ALKBH5, CARNMT1, UPRT, DYRK3, KATNB1, LARP6, SMARCA2, HCFC2, ZC3H8, MUL1, ZNF792, URB2, CDK12, PPP1R26, LARP1, ITPKC, ZNF772, CFL2, UBA1, CHML, ZC3HAV1, BABAM1, ORC2, ARMC1, RBM19, RPL9, NELFB, GPKOW, H2AC6, RNMT, C2CD2, PSMB8, GEMIN5, SF1, HJURP, TSC22D4, FBXO38, NOTCH4, PCM1, SIVA1, ASF1B, UBE2D1, FAM120A, LIG1, MIF, SSBP4, CNOT10, UPF1, APP, OGA, MCRIP1, MAGI1, IRX3, INCA1, ANAPC11, GTPBP3, CTCF, CCHCR1, NUF2, ZRANB3, TAF1A, ZRSR2, ATXN7L3, NDUFB4, GARIN5A, BCL2L1, CREM, HNRNPH2, CREB3, NAA20, ZNF561, PRIM1, PYCARD, NAXE, FKBP5, BRAT1, CPSF7, PARP10, HMGCS1, PHF1, METTL16, HEXIM1, RB1, ZNF48, THOC6, SGO2, CORT, MEMO1, NME1, PPARD, YTHDC2, SBF1, KLF13, ZBTB7B, HMGXB3, GNB5, KDM1A, NUSAP1, TSR2, ZNF205

Column: Table1.xlsx-Supplementary_Table_S5-Unnamed_3
Genes (11): REL, RGL1, RELA, RELB, MAPK8, NFKB2, MAPK9, NFKB1, EPHA2, TBK1, RALB

Column: Table1.xlsx-Supplementary_Table_S6-Supplementary_Table_S6_Summary_of_JNK_substrates_that_showed_reduced_mRNA_expression_after_AHCC_treatment_or_EPHA2-AS1_2_silencing
Genes (30): TP53, SIRT1, ELK1, STAT1, GLI1, JUND, ELK3, SMAD2, HSF1, NFE2, FOXO3, SP1, SMAD3, TWIST1, FOXO4, TP73, STAT3, YAP1, JDP2, RUNX2, POU6F1, GLI3, CTNNB1, HES1, RRN3, MYC, ELK4, ATF2, NRL, CDT1

Column: Table1.xlsx-Supplementary_Table_S6-Unnamed_1
Genes (34): NFATC2, ELK3, POU6F1, NFATC1, ELK4, RUNX2, YAP1, STAT3, JUND, SMAD2, JUN, NFE2, GLI3, SMAD3, JDP2, TP53, NFATC3, FOXO3, HSF1, SP1, MYC, CTNNB1, FOXO4, RRN3, STAT1, SIRT1, HES1, NRL, CDT1, GLI1, ATF2, TP73, TWIST1, ELK1
